Source: Rummagene, which extracts columns of genes from supplementary tables. Genes are given as human symbols even where the study used another organism, and not in the table's order.

Genes (13): MT-ATP8 MT-ND2 MT-ND5 MT-ND4 MT-ATP6 MT-ND6 MT-ND4L MT-ND1 MT-CYB MT-CO1 MT-CO3 MT-CO2 MT-ND3
Column: life-14-01610.nxml-Table_2-Gene

Paper: PMC11676697
